Gene lists read by software from the paper's tables and supplementary files (Rummagene). Names were converted to human gene symbols, whatever the organism studied; row order is not kept.

Genes (61): PAEP, SEMA3A, MYRF, ANO9, SULT1B1, PLEKHS1, PANK3, RIMS1, FCGR2A, CD36, ATP2C2, NR3C1, SLC28A3, HERC6, MUC15, HNRNPLL, LTF, DNAI7, PDGFD, YY1AP1, PRKAA2, UGP2, CPSF6, CLMN, SLC39A8, XDH, MAG, SLC27A6, FCHSD2, CTDP1, ICE2, GPAM, PARP8, NARS2, SLC34A2, TENT2, BNC2, NRG4, TNFRSF21, TMEM120B, ACACA, TUBG2, HIPK3, GNPTAB, CSN1S1, PSD3, NTRK2, TRPS1, CHD9, RASEF, RIC1, BTNL9, NR3C2, COBLL1, UTRN, RAB3IP, ABCG2, INTS6L, PCGF3, AAK1, GGACT
Column: biomolecules-12-00478.nxml--Parent_Gene_Name
Caption: were screened according to the difference multiple and difference significance test results (Appendix A, **Table A1**)  Differentially expressed circular RNAs in mammary tissue from Holstein cows at early lactation and non-lactationCOBLL1FCGR2AYY1AP1PRKAA2SEMA3ACD36RAB3IPCPSF6GNPTABCASC1SLC39A8HERC6ABCG2SLC34A2SULT1B1CSN1S1CSN1S2PCGF3SLC27A6BTNL9NR3C1BNC2RIC1LOC516849RASEFSLC28A3NTRK2RIMS1UTRNPAPD4LOC790312ICE2XDHHNRNPLLUGP2AAK1PAEPGGACTTRPS1PDGFDFCHSD2MUC15HIPK3NR3C2TMEM120BATP2C2CHD9MAGACACATUBG2PANK3PARP8NRG4CLMNLTFBOLA-DMATNFRSF21LOC100848815BOLA-DRB3CTDP1GPAMPLEKHS1PSD3NARS2MYRFANO9DDX26B

Paper: PMC8946036
